Gene lists read by software from the paper's tables and supplementary files (Rummagene). Names were converted to human gene symbols, whatever the organism studied; row order is not kept.

Genes (8): A1CF GALNT2 GCKR KLF14 PPP1R3B TM6SF2 TRIB1 TTC39B
Column: v1.xml-Table_1-Validated_Gene_s

Paper: PMC6681899
